Paper: PMC8510464
Gene lists read by software from the paper's tables and supplementary files (Rummagene). Names were converted to human gene symbols, whatever the organism studied; row order is not kept.

Column: materials-14-05759.nxml--Formulation
Caption: The optimized responses were the entrapment efficiency percentage (EE%) and the mean size (MS) (**Table 1**)  Composition, mean size and % EE of various berberine loaded liposomesBerberine:Lipid RatioF1F2F3F4F5F6F7F8
Genes (6): F7, F5, ATP5PF, F3, F8, F2
